Paper: PMC9297641 (part 84 of 92)
Source: Rummagene, which extracts columns of genes from supplementary tables. Genes are given as human symbols even where the study used another organism, and not in the table's order.

Column: 12920_2022_1306_MOESM3_ESM.xlsx-GO_gene_sets_used_in_the_GSEA-Unnamed_357
Caption: Additional file 3. GO and KEGG gene sets used in the GSEA
Genes (185): CXCR4, CHAC1, NETO2, ADIPOR2, MAN2B1, ALMS1, PER2, RTN4R, YWHAZ, POU3F4, RNASEH2A, GMPPB, OFD1, JAG1, GNPTAB, SLC25A3, ADNP, SUV39H1, ACTN2, PTPRE, PARN, SLC44A4, NT5C2, TPI1, BIN1, CROCC, ERCC5, FANCA, BAG4, MAP3K12, MARCKSL1, SLC28A1, ELMO2, TRIP11, CAMK1, SLC7A7, SFTPD, CAMK2D, TGFBR3, FCGR2C, POLR1A, RPS25, FZD7, ATP6V1G1, PIGB, RSPO3, SMOC1, CEP350, RAF1, MYH3, DPM1, SOD2, LRRCC1, HMGCL, HYAL2, DALRD3, SLC30A1, CD1D, TP53, AXIN1, CAPN2, ARHGEF17, RPL35, PKD2, ST8SIA1, CNTNAP1, BUB3, IL33R, CPAP, CASP3, ARHGEF5, PEX16, ARHGEF10, LBX2, LRP8, NDUFS7, BRIP1, SLC38A1, SKI, PICALM, TK2, WNT7A, ACP5, EFHC2, CARF, CUL4A, BMP7, KLRC4, CLOCK, TRAM2, SDHC, SLC1A3, EXTL3, GDF15, RPS23, RPLP2, SRI, STK3, CALM3, DOK2, TAF4, TFAP4, ATG4C, TGFB1I1, KGD4, FZD9, FOXP3, UCN, CEBPE, ARID1B, CA2, RPS20, TNFSF4, S100A13, OGT, TPM3, SDCCAG8, ZFP36L1, FANCF, NTN1, CD84, CIB2, CMIP, MYL2, BSCL2, SLC6A9, MTG1, KISS1, TRADD, UMPS, UVRAG, GALT, PRRT2, RASSF5, RPS18, TBX15, GABRD, RBX1, ZNF541, TTK, FZD5, VDAC3, RDH16, LETM1, PEX6, FYCO1, SOCS6, NR2F2, LPIN3, NR1H2, SFXN3, SH3GL2, SGPL1, ZW10, CD79A, ASAH1, ANKH, TMLHE, OTX2, SPP1, ERBB3, ACTG1, AFF4, LGR5, SLC13A5, MFN2, WNT10B, CD47, SIX5, SLC12A2, CD4, TIAM1, IFNG, CDC14A, COX5A, CCNF, RABEP1, WDR45, MAB21L1, IQGAP1, WARS2, NTRK1, SLC8A3, SNAP25, REPS1

Column: 12920_2022_1306_MOESM3_ESM.xlsx-GO_gene_sets_used_in_the_GSEA-Unnamed_358
Caption: Additional file 3. GO and KEGG gene sets used in the GSEA
Genes (182): RPS26, RP9, ATAD1, TMC8, RPS17, CASD1, AURKB, POLR3A, TRIM2, TUBGCP2, SLIT2, DDHD1, ZNF148, PEX3, TKT, RPS24, HSD17B6, OTX2, POU4F1, CD83, CDC42, C1QA, CRELD2, TGFB1I1, SQSTM1, ELMO1, STK4, FREM2, H6PD, XPC, ALG2, DGUOK, SPG7, PLEKHM1, SLC39A8, FASTKD4, YWHAH, PHIP, UNC13D, SLC25A28, CAV1, SGPL1, PLEKHF1, KIF5A, MCM8, SPTLC1, NR2F2, VPS33A, CYBRD1, JPH3, TLE1, MYC, RPS6KA3, PICALM, ZC3H12A, ARHGEF1, SLC4A1, PIAS1, MID2, SSPN, TGFBR1, MAD1L1, PARP10, STAR, FZD5, DDR1, CASK, BAG3, SLC24A1, BBS4, CHD1L, HYOU1, SREBF1, RUVBL1, FZD7, UPK1B, HM13, ANTXR2, MMRN2, PICK1, PEX6, MAPKAPK5, ARHGAP24, KGD4, GCM1, PARP9, S100P, TALDO1, SEMA3E, NIPA1, SLC7A9, COG6, HERPUD1, TAF1, DRC9, PLA2G6, PEX1, RPS21, PTPRF, NEXN, ACSL4, OGFOD1, SNRPN, MAPRE2, PLK4, ADAM9, DDX54, MPND, IFT81, HK1, KCNAB1, SLC9A1, VEGFA, PRKRA, CDH2, ARHGEF10, TPR, SLC2A3, FKRP, TAF4B, TCIRG1, MFHAS1, WWOX, VIM, CDK5RAP3, SLC12A2, TP53BP1, LFNG, PABPC4, NR1D1, BNIP3L, CAMK2G, PCCB, SOX14, ZBTB16, SLC30A3, CCNG1, USH2A, CDC14B, PBX1, RPS19, CASP8, RPL31, BLK, SPRED1, CHMP6, NPC1, COG1, CDKL5, SOCS2, CD79B, RPS6KA5, SHARPIN, TASP1, PDLIM1, BBS2, POLR1C, BMP6, HGS, RFWD3, VCP, SHC1, TUBG1, PPM1F, SLC1A4, CACNA1I, RPS2, CANX, OFD1, VPS13B, RAB34, PGM1, CTSF, TPM2, SLC12A4, SEMA3B, CDK5R1, ZP3, SIL1, PIGN, RAB11B, ZNF205

Column: 12920_2022_1306_MOESM3_ESM.xlsx-GO_gene_sets_used_in_the_GSEA-Unnamed_359
Caption: Additional file 3. GO and KEGG gene sets used in the GSEA
Genes (182): TMEM129, FEZ1, TLE2, RPS23, RPS20, SLC16A7, ZFYVE16, MYOCD, NOTCH2, RAB11A, CNBP, ZMYND15, STEAP3, FOXP1, PICALM, GRIN2B, TRIT1, PTDSS2, ATG5, NCOR1, ATG4D, AP3B1, SH3PXD2B, SLC9A2, CAPN2, SEMA3E, BCL2L14, MAP3K12, TMEM70, STAT3, CSTB, XRCC3, CCNB2, CAV1, FTO, CALB1, NCOA1, TMSB4X, CD28, SOS1, SHH, PRLR, ZIC2, APLN, ALG12, ECHS1, PPEF1, SLC6A8, FOXE1, SLC10A3, PAX8, NDUFA10, UXT, TAF5, CD81, PLA2G10, SLIT2, CDC14A, MFN2, LAS1L, SORL1, PPM1F, GORASP1, FANCG, VIL1, RRM2B, UMOD, TP53BP2, CTBP1, SLC6A1, RUVBL1, HDAC9, DVL1, MYCN, PMM2, GNE, ANXA8, SNCA, TNR, TTR, F11, ALMS1, TMPRSS13, ABCG1, CASP1, SLC9A1, SETD3, COG5, BMPR1A, AKR1C3, IFT81, RAD21, RPS7, EED, GGH, NT5C2, FYCO1, CALM1, TNFRSF14, TYMS, SPATA22, CTDP1, MAFB, MYO1G, PTPRG, CCND1, MAPKAPK2, CYP4F12, MMP1, STK11, ENTPD5, SESN2, CACNA2D2, CEP290, SULT2B1, TMEM38A, OR13A1, USP27X, ARHGEF10, COQ10A, NKD1, REEP4, KRAS, RPS27, UBE2T, FARP2, KLHL7, VDAC1, LRP8, ITK, CORO1A, CASP3, MADD, VEGFA, TGM1, EFHD2, TFRC, BUB1, MCPH1, CEACAM1, MAN2B1, SMARCB1, PPP3CA, UBE3B, CHD7, CACNA1H, PPP1R15B, RPS25, MAPKAPK3, CHST11, CCDC40, SLC2A1, MTNR1B, CLDN5, AKR1D1, ADM2, MRRF, HIRA, CNGB1, SQSTM1, STAT1, VPS13B, OFD1, TAF6, NUMB, FLII, RPS3, PDCD5, FLNB, NOG, NDEL1, SLC7A5, CCNG2, IVD, CARD11, CHMP4C, CHMP7, RNF168, TGFBR2, CLCN7, PIGO, VIP

Column: 12920_2022_1306_MOESM3_ESM.xlsx-GO_gene_sets_used_in_the_GSEA-Unnamed_360
Caption: Additional file 3. GO and KEGG gene sets used in the GSEA
Genes (186): RP1L1, B3GAT3, MARS2, CAD, STAT5A, STRN, FANCB, CFLAR, CACNA1A, RIN2, STC1, FYCO1, WDR54, ABCA4, RREB1, UNC13D, CCNH, TPR, FSCN1, TNKS, SOCS2, RHBDF2, TLE3, TAC3, RUNX1, MYH3, DNAJC13, ERCC1, ROCK2, GRAP2, GPR55, BMPR2, KCNK16, RAB11FIP1, TAF6, NTRK1, CEP135, COX5A, CXCR4, CCL3, XPR1, RPS3A, STXBP1, ZMPSTE24, SNCA, POLG, P4HB, ODC1, SLC25A4, RPS24, KIT, CAV2, RPS6KA5, ING5, MID1, SYVN1, CLN6, PICALM, CASP8, MYO9A, CERKL, NEXN, EIF4H, AP3B2, ZNF703, KREMEN1, SLC35A2, ECE1, MRAS, SLC6A2, ATP6V0A2, POLR1A, RMI1, CKAP5, BUB1, VCAM1, DTNBP1, HCN4, RPS27A, NDUFB11, PPP2CA, ABCB11, NR1D1, NR1D2, SLC12A2, ATG5, STK36, ZC3H12A, MTFR1, KCNK17, AACS, LMO4, RAB11A, NFKBIL1, LRP8, TNF, ARID1B, PRPF8, ADI1, CWF19L1, HMBOX1, TKT, FLII, CALB2, EBAG9, SREBF1, TXNRD1, SOCS1, PTTG1, SPHK1, CALM2, ALAS2, DHX34, SPP1, JPH3, TSPAN7, VIM, PRAM1, PUM1, ELL, SETDB1, HDAC4, OR2H2, MATR3, YWHAE, CTNNB1, RPS17, MTMR3, ACD, CASQ1, TGFBR3, MASTL, KIF3B, PLA2G12A, IRF2BP2, SPCS2, FZD9, RAB11B, SOS2, HESX1, WNT1, VIL1, SMAD4, UBE2D1, TRIP11, SLC2A3, SLC11A1, RPS21, TPI1, EXTL3, CLMN, CLEC6A, USP45, ARX, CALB1, SSNA1, BGN, RHBDD1, GALK1, SHH, SLC9A3, SIAH1, RBM20, PUS3, TP53, ANTXR1, ATXN2, WDR73, TMCO1, RFWD3, RPS26, CARD9, MSX2, MRPS14, RNF34, TGM3, LCOR, TAF7, CALD1, PACS1, PRNP, OFD1, PARP10, PTPRH, RAC2, PAX8

Column: 12920_2022_1306_MOESM3_ESM.xlsx-GO_gene_sets_used_in_the_GSEA-Unnamed_361
Caption: Additional file 3. GO and KEGG gene sets used in the GSEA
Genes (182): DDOST, XPO1, RPS4X, SPIRE2, SFXN1, WNT3, MUC5B, PHF21A, SEMA6D, BBS7, NDFIP1, OR52N1, TYMS, GTF2E2, SFPQ, NTRK1, THRA, GCDH, P2RY12, IMPG2, SGPL1, DST, MED12, MPI, ALDH3A2, RPS28, CALB2, TAF7, SOX4, CROCC, EIF2B4, LETM1, GPC4, UBE2E1, OSTM1, SIM1, ZC3H12A, USP45, POLR1D, CCNT1, BAP1, ELMO1, PIGT, L3MBTL3, AQR, FZD5, DGAT1, YWHAG, SLC2A4, PMPCB, SLC4A11, SULT2B1, ATP7B, SLC11A1, CAV1, KLHL7, ROCK2, CUL4B, COG5, SCO2, CUL7, STIM1, PARN, MTMR2, EBP, SHOX2, MADD, PEX19, UEVLD, GTF3C4, SVIL, TFR2, SREBF2, CAPN2, HDAC4, AKNA, SLC12A2, NCK2, TRIM63, AACS, AGTR2, BECN1, EXT1, UBE2T, RP1L1, STX7, STAT5B, RPS23, CD38, CD28, FADD, RPS25, COG1, PEX1, PDGFD, LRFN3, SLC38A5, LBX2, TRPC5, DTNBP1, BNIP3, HPS6, ELL3, RPS27, PPP1R9B, CHMP4C, LRRK1, TOP2A, HERC1, SEMA3B, MCTP1, TEAD2, C1QB, MMP23B, WFS1, SNAP29, GALNT3, NCOR1, POFUT3, ZMPSTE24, TSG101, JRK, SMO, WAS, TOMM20, CD80, ACSBG2, TLE4, TGM2, CYP4F12, PTPN11, CAV3, APLN, GATAD2B, PEA15, GNPAT, NDUFS4, ARID1B, ALG14, BBS12, HCCS, SEC63, TRAF3IP2, MOCS2, CASP8, BCL6, SPSB4, HAP1, LRRFIP1, IKBKG, RORA, GDNF, KIF11, ALDH1A2, VGF, ACSL4, PNKP, NUMBL, KLF5, SRGAP3, FANCA, EEA1, CXCL6, KCTD17, DYNLL1, ISCU, SLC6A4, VRK1, WAC, ALOXE3, PTPRJ, TRPC6, ACADVL, NDUFA10, FCHSD2, TBC1D23, NIPA1, TAOK2, MBD5, RAD21, ABCC9, APH1B

Column: 12920_2022_1306_MOESM3_ESM.xlsx-GO_gene_sets_used_in_the_GSEA-Unnamed_362
Caption: Additional file 3. GO and KEGG gene sets used in the GSEA
Genes (176): TGM3, FGFRL1, TBK1, SPATA7, NDUFB3, PARG, SORD, BLTP1, SMARCB1, FARS2, CRIPT, BUB1, PEX14, COG6, CAPN2, GLI3, RTTN, TAF9, KY, KLF9, RPS29, NUP155, GALNT2, RPS24, RPS26, RAI1, KIAA0319, LDB1, SPAST, TRIM46, GTF2E2, SMPD1, METRN, DSC2, CEP57, WDR1, GPR68, MBTPS1, SIAH1, LZTS2, NOS3, WDR26, RRM2B, NKAP, EIF2B2, CDH23, PDLIM7, CBFB, CTLA4, SLC41A2, ALDH5A1, FLNA, RAD21, VAPA, MYOM1, TTLL7, NFKBIZ, SOD1, UGDH, ARHGAP18, JAM2, TMEM25, YWHAB, RAB3GAP1, TNFRSF18, CUL4A, GNA11, KCNN3, SEMA4A, ERBB4, SOCS6, DGAT2, AXIN2, CD8B, SLC12A2, TNKS, CASP3, CACNA1I, VPS13B, TYMS, MRPL33, POLR3H, DHX38, SLC22A6, TPD52, CYB5A, RIPK1, CDKL5, TBCE, HPS4, TIE1, WNT7A, PTEN, TRAF7, ISL2, NCOA4, PPP1R1B, F2RL3, SGPL1, BAG4, STAT6, SFXN5, MFN2, TSG101, PLOD3, TLE6, SMARCA4, SEMA7A, CUL5, SLC2A5, CALM2, ARX, DGKZ, PSMD6, RB1CC1, LRP5, CPZ, PTPRK, UBE2E2, CALM1, SRP9, VIL1, CARD11, LGR5, COL18A1, NEK11, CNGB1, IFT140, CLSTN3, STAMBP, NUP107, PLCB4, KL, WNT1, MCM8, CD86, SDCBP, PHC1, SLC8A2, FAT4, TGM1, FOXP1, CALM3, G3BP2, ARHGEF5, ZNF207, PDGFRA, B3GAT3, TLR2, SYP, USP13, BRS3, HCN1, KCNAB1, MUC16, TMEM100, ECEL1, BOK, CAV3, ADAMTS1, RDH12, CCND1, MAPK1, SPAG9, TTK, C1QC, CDC23, RSAD1, RPS4Y1, OR4F5, TNFRSF4, SOD2, SMO, PJA2, RPS27A, ADARB1

Column: 12920_2022_1306_MOESM3_ESM.xlsx-GO_gene_sets_used_in_the_GSEA-Unnamed_363
Caption: Additional file 3. GO and KEGG gene sets used in the GSEA
Genes (170): RPS25, CAV3, OR51E2, WNK1, DPAGT1, BNIP3, FZD3, SPPL2A, MICAL2, CACNA1H, KALRN, CDK5, HMGA2, FGF23, PPP1R9B, APLN, CYBA, DGKE, UBE2L3, TUBB1, SPRY4, RBM10, DHTKD1, PPT1, CD14, PIK3CA, BTG1, CASP8, TREM2, FAT4, ERCC8, BAIAP2L2, UGP2, MTFR1, TPD52L1, SMARCA5, CTBP1, ROCK2, FOXRED1, PNKP, CEP76, COLQ, PTEN, PLAA, ALPK1, SLC3A1, ATR, KLF4, ATP6V1E1, CSNK2A1, IQSEC1, CCDC22, KCNAB2, CYFIP2, NSD1, ACRBP, IARS2, RPS27, MFN2, TBX22, ICOS, ADAM9, TNR, GFI1B, CCND1, SGPP1, EOMES, TMOD1, ERCC2, RPS28, VIM, BPGM, ADIPOQ, LRP1, CAD, BTG2, SLC25A27, MYLK2, CD164, TNFSF8, SPRED1, RPL26, SNCA, CFB, RNF10, SLC25A4, DPM1, PHGDH, ELOVL3, CCNT2, KIF15, WNT3, CITED2, WNT10B, LACRT, TAF10, ARID1B, CDC42, WEE1, RAD21, MEGF8, PEPD, TGFB3, FGF18, ZAP70, B2M, SPTA1, LRRC56, SRP14, SCN9A, ISL2, COPS3, ATG16L2, BLK, YWHAZ, GPAA1, REV3L, PIGB, CLXN, TIAM1, UGCG, ZC3H8, CD79B, SLC8A3, BCL11B, PTPRM, CLTC, ANXA9, PLOD1, ATXN2, CP, CHD4, PIK3R1, RAB11FIP1, NEFH, CCDC62, AIM2, PDE6G, UCN, RTTN, TNKS2, DDR1, OR4K1, TNFAIP3, PSMD6, PSD2, EIF2B5, TAC3, RAB11B, UBE4A, SOS1, BOK, NR1D2, MEGF10, CST7, FOSL1, RAB11A, ZFP36L2, MBTPS1, GMFG, TNKS, SRC, HDAC4, RPS5, SOCS1, SKI, POLR1C, MRPL19, HUWE1, SLC12A6

Column: 12920_2022_1306_MOESM3_ESM.xlsx-GO_gene_sets_used_in_the_GSEA-Unnamed_364
Caption: Additional file 3. GO and KEGG gene sets used in the GSEA
Genes (172): TGIF1, VEGFA, SPTAN1, DCHS1, CKAP5, MID1, DPM2, DNMT3A, WNT10B, PGBD1, HYLS1, NUMA1, PKP4, WWOX, WNT9A, FGF23, SOX4, UCK1, SDHB, MAP2K2, FANCG, TGM1, BCL11B, FAM20C, WT1, CBX2, DDX11, GATA1, SOD1, SHANK3, SNRPB, ITM2C, TIE1, FAM111B, MCTP1, GTF2E2, CHRNA9, LEMD3, WNK1, PACS1, ZFP36, IRX3, OGFRL1, SKIC8, BNIP3, MMAB, WEE1, PMS1, MRPL17, TACR3, DPF2, RPS27A, CTSF, KIF14, APOLD1, RND2, ALMS1, ACAT1, TERT, SYNE1, VANGL1, CASP10, SRI, MRPL3, AKR1D1, RAB27A, MFN2, CCNK, CNOT12, CWF19L1, SLC12A2, JPH3, HBA1, BBS1, TMEM43, CLIC3, SCO2, VGLL4, CALR, SRP19, STC1, PTPRN2, PRPH, SLC11A1, IDH1, SEMA3E, IL27RA, SDHD, DAP3, IQGAP1, PIK3C2A, MLH1, NUP93, ACTN2, ATP6V0E1, UCK2, F2RL3, PIGC, WNT7A, CRYBA4, VAMP1, B4GALT6, MAP3K6, RPL35, POLR1C, TRIM46, RIPK2, UGDH, RPS27, QRSL1, STAM, TAF12, NBN, CBL, SELL, RPS26, SRPK2, CLDN5, CCNA2, SLC3A2, SMARCB1, NDEL1, CACNA1E, LY86, SCNN1B, EBF3, TTYH2, CLEC7A, BCL10, PAX8, FBXO44, CTBP1, FOXRED1, ATAD1, MAGEL2, C3, FAT4, RPS6, TPI1, SORL1, CAMK4, FZD6, CHD7, CD2AP, ARHGAP12, SLC25A19, ITGB1BP1, DDX46, NCK2, BTK, MAPK8IP1, BSN, VAMP3, THRA, RPS29, RAB11A, TUBGCP2, ZC3H14, SNX3, TALDO1, COXFA4L3, LOXL3, FKBP6, XBP1, FBXO31, DGKD, PGS1, TAF11, LMBR1, PPP1R9B, GATAD2B, KIF23

Column: 12920_2022_1306_MOESM3_ESM.xlsx-GO_gene_sets_used_in_the_GSEA-Unnamed_365
Caption: Additional file 3. GO and KEGG gene sets used in the GSEA
Genes (170): PPFIA1, KIF14, SCEL, BRCA1, TMBIM1, UGP2, SFXN1, ZSWIM4, PMM2, BMX, CLCN5, CDK5R2, STC1, TFR2, DMXL2, ARF1, ARHGEF6, CNBP, PTPRO, FANCA, NTRK1, RBM8A, DST, XPC, CD36, SPRY4, PARP9, CEP290, KCNAB2, HOXD13, BLK, MACF1, SEMA6D, AP3B1, BGLAP, PHF6, LMAN1, CSPP1, DBT, CHD7, ENC1, VAMP2, ACTG1, RIN3, HDAC9, VANGL1, CBLB, HAP1, PLAA, APOA2, DKK1, ZFP36, SLC4A1, RPS27, FZD9, RPS28, ADAM19, MAP3K7, PIR, TRIP4, YWHAH, USP7, PLEKHM1, PMPCB, MAPK8IP3, BTD, RAB33B, CDC42, FGF23, FZD3, SIX5, CYB561, TRAPPC4, HIF1AN, ITGB2, MID2, ARHGAP24, SEMA4A, CD9, LOXL3, EIF2S3, FOXH1, PSMF1, CALB1, ADARB1, RB1CC1, SP1, HESX1, SLC12A8, TM9SF2, SAP30, CDC14B, BCOR, TCF4, RPS7, SNRPN, RGN, IARS2, ATG5, BAP1, POLR3A, REEP1, VPS4B, PPP1R9B, HAVCR2, MYLK2, PCGF1, COL18A1, SPTB, SNRPB, TFAP2A, NRP1, GJA10, NSUN3, TSC2, REV3L, KPTN, HDAC4, CDC16, CAMK2B, HBA1, SOX4, BMPR1A, TRIP6, AAAS, SRP54, SOD1, UMPS, TUBA1A, IL10, IFITM5, VIL1, TNNT3, B4GALT5, PARN, HIRA, STK3, MPI, OR51E2, HYLS1, SPMIP6, BCL10, INPP4B, WNT10B, FZD5, TPM1, G6PC3, SYNE2, SLC12A4, DIRAS3, XPA, TAF12, TIMELESS, TNF, SGPL1, EBF3, MAP1LC3B, CASP3, SLC6A9, FANCB, MTX2, NDEL1, TNKS2, LACRT, CALM1, XBP1, TNFRSF10B, DPM1, IER3IP1, SKIL

Column: 12920_2022_1306_MOESM3_ESM.xlsx-GO_gene_sets_used_in_the_GSEA-Unnamed_366
Caption: Additional file 3. GO and KEGG gene sets used in the GSEA
Genes (167): TFAP4, LRP8, BRCA2, SHANK3, IFT57, SUCLA2, BOK, MST1, CCNA2, KLHL7, KIF7, SPARC, SLC18A2, IFT140, CALM3, PTPRR, RB1CC1, PIP5K1A, ARHGEF7, HPS5, WDR26, MSN, ATAD1, SLC25A19, ZNF655, CBX4, TK2, STOML1, RPS27A, YY1, BBS2, STIM1, PLA2G6, SLC5A2, KIAA0319, RTN4R, SPATA22, ALG2, CEP63, CHSY1, RPS29, XPC, TSC1, ARSB, BMP2, PAQR8, UBA52, TBXA2R, TBL1X, TNF, KNDC1, SRP68, TNFRSF10A, TAF13, PNPLA2, SREBF1, KLF9, MRPS14, TIMM8A, CCND3, FOXP3, OSTM1, LRTM2, ARHGAP9, CASK, VPS13B, LACRT, CALB2, NUP133, TAL1, NCOR1, PPOX, FANCB, XRCC3, EBP, TERT, NPM1, TNFRSF1A, TSSK3, DDHD1, STK4, BGN, NOG, FLII, KCNAB2, NRP1, SETD1A, KRTAP1-3, NHERF2, GMFG, EXOC7, NCOA3, PEX16, TRIM46, WASL, PSMF1, SNRPN, SPTBN1, SIL1, ERCC4, FGFRL1, TAOK2, FOXJ1, PEX11B, PPP1CB, PKMYT1, CST7, VPS33A, CASP1, ZNF148, MKKS, ACVR1, SLC9A7, MEGF8, CCM2, HESX1, ATG9A, GPC4, WFS1, SPP1, PEX6, AP3B1, HMGCL, CCNB1, RPL31, PIK3R1, HELZ, PIGT, CLDN1, ALDH1A2, FANCL, SESTD1, CERKL, CSNK2A1, SP100, ACTL6A, TPM2, CSDE1, TSPAN7, CAV1, SETDB1, ARHGAP25, MRPL33, MAPK8IP1, GPR101, BCORL1, SPATA7, GPAA1, CXCL14, PECR, HYAL2, CALCR, EFHC2, BNC1, SCO2, PIGV, UNG, UGT8, FZD5, USP7, CFLAR, RPS9, TREX1, LETM1, CPEB4, POLR3D, GDF15

Column: 12920_2022_1306_MOESM3_ESM.xlsx-GO_gene_sets_used_in_the_GSEA-Unnamed_367
Caption: Additional file 3. GO and KEGG gene sets used in the GSEA
Genes (166): SOX13, ARID1B, PHLDB2, NUP205, CASK, BAG5, SYK, TACR1, LATS1, PARK7, SEMA3B, EDEM3, ITM2B, MMP25, COX15, CCNK, EP300, FARS2, THOC5, LDB1, NXN, ACAD9, YWHAH, ARMC9, TNNI3, BMP7, SPARC, TEK, SRP72, SPP1, GLI3, DDI2, SH2D1A, UPP1, ARL2, ATP6V0E1, FAT4, UGP2, ARHGEF10, RYR1, SLC5A3, HEXB, GPR68, CRX, IFT20, SYP, DHDDS, CAV2, COX4I2, CDT1, SMO, COL9A1, SLIT2, SRC, ZBTB17, BTG2, TBL1X, CACNA1B, NR2F2, HORMAD1, JAM3, PTPRS, FIBP, SHROOM4, UBB, CRB1, WDR35, KCNAB3, RPS10, TANC1, MATR3, TSG101, TAF7, ADAM23, UCK2, COG6, SKI, GJA10, HYLS1, CSPP1, TMEM108, CCNB1, RREB1, POLR1C, TPM4, CAV3, CEP70, FCHSD2, GDF5, SLC35A2, KATNAL2, CALR, CCNE1, CDC73, TAL1, EBF3, CASP8, PRR7, ACTG1, PSAP, C5AR1, ITGBL1, GPRASP3, CASP2, ERCC1, DGKZ, HAP1, ERBB3, NRIP1, CWF19L1, NCF1, PPOX, PUS3, CREBBP, DIAPH3, CLOCK, CD36, SRI, FKRP, ANXA11, CAMK2D, CAMK1, RPS28, ITGA10, MECP2, XRCC3, ALG8, RIN1, WNT2, TREM2, PEX7, LZTR1, MAPKAPK3, ANTXR1, STAR, TIMM8A, MAPK1, LMO4, DLG3, CDC42, CD40, ALDH1A2, SPTBN2, PLOD1, EPM2AIP1, WAC, SLC25A4, MRPL14, PHF23, BICD1, ZSWIM4, RUVBL1, ASCC1, BARX2, NDUFA12, PIP5K1B, PAPSS2, CCNA1, PRSS12, PER2, SPHK1, TRIM5, LRFN3, IFT52, NRAS, PADI4

Column: 12920_2022_1306_MOESM3_ESM.xlsx-GO_gene_sets_used_in_the_GSEA-Unnamed_368
Caption: Additional file 3. GO and KEGG gene sets used in the GSEA
Genes (163): STX8, CAV3, RPS11, SYT8, ALPL, SHANK3, CCNF, DLL1, RND2, EXT1, RFWD3, SLC7A3, SLC25A12, SNX17, DHDDS, BCL2L12, ADAM21, SMN1, EIF2B1, LMOD3, SLC2A3, RAC1, VPS72, MCPH1, GRIN2A, FYCO1, NUP37, ANGPTL6, WNT3, HYAL2, PIGT, YWHAE, NR1D1, TNIP2, MFN2, ZFP36, ACTN4, BRAF, SYNJ1, ADAMTS10, RPS29, NDFIP1, NPHP4, TP53, TNNT2, FGF18, TBL1X, FOXH1, NUAK2, CD40LG, EIF2S3, ATXN1, MAPK3, SLC25A1, PIGH, RUNX1, ZNF207, CD9, SOCS3, SLC25A27, CACNA1B, GCC2, SRI, STAT5B, TPR, CYP26B1, SGCE, NEB, PTPRZ1, UBE2V2, ARID1A, WFS1, SRY, TIMELESS, NTN1, DNAL1, OSTM1, SSR3, NKAP, AP4B1, REPS1, S100A10, DCLRE1C, MAPRE2, ARPC5L, KMO, OR8J3, BTG1, PAQR8, TCL1B, CCNB1, NPFF, STC1, RASA2, ALKBH1, SLC12A2, CD47, ATP6V1E2, TBC1D23, TFDP1, MAN2B1, SPI1, SPRR3, SYN2, METRN, EED, MECP2, RRAS2, MTX2, ARHGAP18, TCF4, CALCA, WDR1, SQSTM1, AGPAT2, TFAP4, PDSS1, TSPYL5, SGPL1, POLR3A, DPF2, TST, MRPL17, DOC2B, ELOVL4, CCNB2, PSMB4, ASPM, CUBN, AP3B1, FLNA, CASP8, CAMK2D, SNAP25, UBC, PLA2G6, MAFB, RREB1, MRPS26, OR51E2, CACNA2D2, NR2F2, POM121, ALMS1, TIMM8A, FGFRL1, SOX10, MRPL19, FOXP1, MBD2, GABRB3, G3BP2, UMPS, LRTM2, COG1, CPNE3, USP9X, TBXA2R, PEX6, VCP, POR, RPL35, SRC

Column: 12920_2022_1306_MOESM3_ESM.xlsx-GO_gene_sets_used_in_the_GSEA-Unnamed_369
Caption: Additional file 3. GO and KEGG gene sets used in the GSEA
Genes (164): ARID1B, TYMS, CD44, CLOCK, PLEKHG4, SCO2, TTLL4, AP3B2, STK11, EPS8L3, MRPS24, UBE3A, CACNA1H, C9orf72, NRXN2, SLC12A6, UBE2T, DOCK6, TBX19, MVK, SLC2A5, BNC2, UBE2B, SMN1, MYOT, MID2, RPL31, FXR1, CBFA2T3, PHGDH, TIMELESS, CCNB1, CASP8, CD34, TBP, CDC34, PABPC4, NPFF, ADAM18, ZBTB16, MYD88, CASP3, TMEM67, SRF, CNKSR2, CHRM3, TGFB1, YWHAG, RRBP1, KIF7, BID, STIM1, CD19, GATAD2B, ARSG, TDG, DIAPH2, ZBTB11, SNCA, TRIO, AZGP1, HIP1R, CCNE2, SEMA6B, BCL10, TPM1, DUS3L, HAP1, UPP1, GUCA1C, CHID1, NUMB, SRC, RAF1, PIGV, ATAD1, KCNAB2, MRPS14, BMP7, MTHFR, PTEN, BMF, RPS12, INPPL1, SCARB2, UNC5C, SLC39A14, SYNJ2, MOCS2, PIK3C2A, USP27X, OR51E2, NR2C1, BTK, POLG, KCNN3, TFAP2A, CNGB1, ERCC2, GAD1, ATP6V1E2, RAB33B, CDC73, IKBKE, RUNX1, PIGO, CAD, RASSF5, TRAPPC4, EFHD1, SPINT1, RAD1, ADAM21, CAMK1, CAPN3, MAML1, SRY, TF, AKAP12, TSLP, CAPN2, WDR73, EXTL3, TFRC, SREBF2, NDEL1, BMPR2, NUP214, IL10, BTRC, APC, SECISBP2, BRCA2, TFPI, XYLB, SLC22A16, ATN1, TMEM107, AXIN1, LETM1, AGPAT2, SLC4A7, SETD1A, BSG, RPL13, BTG2, CAV1, ACTL6A, LRSAM1, TNFSF18, CTSF, MRPL24, COL9A1, IQGAP1, FZD3, FANCB, CHSY1, WNT11, DGKD, CAMK2G, PLA2G10, SETDB2, BRIP1, TTC12

Column: 12920_2022_1306_MOESM3_ESM.xlsx-GO_gene_sets_used_in_the_GSEA-Unnamed_370
Caption: Additional file 3. GO and KEGG gene sets used in the GSEA
Genes (163): TBX6, CDK5, CACNA2D4, SEMA3B, SLC25A4, ACVR1, CALM2, ADAM15, ADAM9, CASP4, FEZ2, CTCF, BCAS1, ZFAND1, VAMP8, UGT8, CLCNKB, SPTBN4, ZNF16, CASP3, FAT4, FADD, KISS1R, PIGL, SRF, SVIL, ATP6V1A, BTD, HGS, MAP2K1, VCP, MRPS25, RECK, GATA4, CAPN3, TNP1, CDC7, AP3B1, STAT3, USP18, NIPBL, JAM2, SPAST, NDUFA10, TBX18, CEP135, SERPINH1, TACR1, ARX, CUL4A, ZNF142, KLRC4, ITGB4, BRAF, ATXN2, CAV2, TTC12, NCOA1, STAR, CIAPIN1, TFAP4, ULK1, AQP2, OTOR, RGS6, CD47, RB1CC1, TBCE, IL1RN, AKR1C3, STXBP1, CFLAR, GFPT2, SATB2, SMO, GNAO1, RBX1, HYAL3, SYT7, CNP, CD44, SLC10A7, SDHC, RPS13, TRIM41, CTDSP1, CAMK2B, ZBTB16, RPS26, SHARPIN, KSR1, SRC, LRSAM1, BUB1, BECN1, MYD88, SCYL1, DHDDS, HERC2, BCL11B, RUNX3, MED12, WRN, OPA1, SLC11A1, APOL1, BRCA1, ITCH, EED, TJP2, CCNE1, TRAF6, MRPS15, BRSK2, SPHK1, TGFB1I1, CCND2, MEGF8, ERCC5, IL1RAPL1, TCOF1, ZNF655, RPL26, RORA, PKHD1, SNCA, FOXH1, DNMT3A, KCTD17, ATG5, HIRA, FBXO31, PPM1F, LPIN1, MED25, ADIPOR2, TGFB1, OR4C15, FZD7, TFR2, SOCS3, LITAF, THRA, GNPAT, ZC3H14, UPK1B, SLC4A8, TAPBP, LZTFL1, CAV1, NDEL1, DYNLRB2, PEX1, DISP1, RNF14, TRPC6, NUP37, GPR35, NR1H4, SDCBP, FTO, SLC22A16, BMPR2

Column: 12920_2022_1306_MOESM3_ESM.xlsx-GO_gene_sets_used_in_the_GSEA-Unnamed_371
Caption: Additional file 3. GO and KEGG gene sets used in the GSEA
Genes (158): SEMA5A, TBXA2R, PIK3CA, VEGFB, RPL35, USP27X, CROCC, LGR5, DUSP6, DYNLRB1, LRSAM1, NEK11, CA2, NUP153, WT1, TOP1, GALNS, ZNF207, SLC39A8, USP10, RNF168, FBXO31, CCND3, PUM1, SYK, PHOX2B, RRAS2, CCL5, SGPL1, GLB1, IRX3, TMEM108, ATP6V0D1, SPATA7, BTRC, TRPV1, ITPA, TBCE, MAP6D1, FZD9, CDK5R1, MTMR2, SH2B1, TNIP3, CP, CAV1, CASP8, ACTG2, MMP14, CDC73, TSC2, VWA1, TFRC, CDT1, SLPI, CALM3, RAD51C, TRAPPC4, ALPK1, PAFAH1B1, SH3PXD2A, ACSS1, CHRNA7, GABRD, PEX1, SMARCA4, PIGM, USP9X, DNASE2B, TNFRSF14, NHERF1, HYAL2, HIRA, HTR2A, RRM2B, SLC45A3, RIN3, ADAM9, BAG3, TCF4, HPS4, UTRN, SYT15, SPAG9, ARMC10, PTEN, DPAGT1, OR4A15, TEK, MYH3, CUL3, SOCS5, SCNN1B, TEAD2, NRP1, PIGO, PRPS1, SCAMP1, EXT1, EED, RPS6KL1, COG5, LIG4, MRPS11, APLN, ELOVL6, CBFB, CASP6, CD74, BBS7, LXN, MBD4, TBCD, COL4A1, FASTKD3, RUNX1, UGCG, RPS20, BAP1, IFT20, AVP, MED12, SPP1, ZFP36L1, SRF, MAPK1, FEZ1, CAV3, STAC, CDC42, RPS14, CAPN2, SRY, TGIF1, NR2E1, IL10, TANC1, PLCB3, GM2A, ATP6AP1, KIF13A, CAMK1, MAPKAPK2, IDUA, LATS1, DHX16, SORD, ASPHD2, TGFB3, TBXAS1, CDKN1C, SOS1, BUB1B, SIM1, CD36, THRA, TRAM2, SLCO2A1

Column: 12920_2022_1306_MOESM3_ESM.xlsx-GO_gene_sets_used_in_the_GSEA-Unnamed_372
Caption: Additional file 3. GO and KEGG gene sets used in the GSEA
Genes (158): NPFF, SLC1A4, RAD50, HSD17B8, ENTPD1, MRPL14, NPHP4, SPN, GNRH1, TEKT1, SPAG9, GBF1, RAD21, ACSL4, ADAM15, PRDX6, ZFP36L2, ARL13B, SERPING1, CASP3, VASP, CASP5, MYCN, TP53, CALCR, RPS6KA3, TOMM20, PTPN11, CD96, WNT1, PHF21A, RAB1B, BGN, SNAP29, MRPS9, TSC1, DTNBP1, TRAK2, RUNX3, SPAM1, ETFDH, F2RL3, TCP1, STC1, CDC42, PICALM, SPTLC1, TMF1, SCARF1, GOLPH3, POLR3A, PER2, OR10W1, CDC73, RPL35A, EXTL3, RPS29, KCNK5, ACVR1, FAT4, RFWD3, ESPL1, SKI, TNFRSF1A, PLA2G6, TESK1, CDK5RAP3, CCNB1, RSPO3, SNAP25, VPS4B, SKAP1, B2M, PTPRO, CASP7, ADIPOQ, SLC35C1, CD74, CAD, PPARG, GPR101, RGN, ZNF41, UPK2, CD81, KIAA1191, SCO2, RP1L1, TBX3, TBX6, SNIP1, FANCB, YY1, BAZ1B, STAR, TAOK2, RPS15, SLC2A3, N4BP1, TRIM24, TGFBR1, SRPK2, MECP2, PLOD3, MYH6, TGM2, LRP5, PLAU, ALDH7A1, TINF2, CEP76, TRPV4, FLNB, KLF7, ZC3H12A, TF, IFT20, OSTM1, CABP4, RIOK1, NCK2, CDKL5, SOCS1, KBTBD8, MTMR4, TSG101, SLC6A8, B3GAT3, MRPL17, WASL, ATXN2, BTG2, DMXL2, UNC119, CDK5R1, RAD9A, MCPH1, CYP27A1, PPP2R5D, ACTN4, CCM2, ARHGEF2, BLK, CCNH, RAC1, PIGO, SLC26A2, PIAS1, RABEP2, ULK2, MMP1, TNFRSF18, CACNA1H, POLR1A, DEPDC5, ADAM7, PRPF3, MAP3K7

Column: 12920_2022_1306_MOESM3_ESM.xlsx-GO_gene_sets_used_in_the_GSEA-Unnamed_373
Caption: Additional file 3. GO and KEGG gene sets used in the GSEA
Genes (151): CLDN1, RPS24, BMP2, PIK3C2A, BGN, TGM2, TGFBR2, RPS15A, ATPAF2, BPGM, PLEKHG4, ADAM9, GNS, UNC13A, PEX1, RIPK1, DLG4, JAM3, TERF1, RTP4, MAP3K7, DOC2B, PHGDH, STK40, SPHK1, RAB11A, CCND2, CUBN, IARS2, CD40, DBF4B, TF, ATP6V1F, SLC23A2, OR6N2, TMEM59, ASCC1, RP1L1, CREBBP, CAMTA1, TEAD2, IQGAP1, LZTFL1, USP6, CERKL, HESX1, MED12, ACTN2, MRPS6, LZTR1, CLDN5, DLD, MYADM, PARS2, STIM1, CALM1, PYGO2, PPP1R1B, STAU1, ABCB11, ETFDH, LMLN, NDEL1, DHRS3, UPK3A, MRPS24, ATP6V0D1, SPTA1, ACVR1, ATN1, CBFB, REV3L, ARHGEF7, SEH1L, BCKDHA, SMARCB1, FH, FZD3, GSC, LFNG, CALML3, G6PC3, SMO, RRAS2, FIP1L1, NPFF, LACRT, PANK3, MAPT, FLII, RASSF2, TPR, TNNI3, CBR4, TM2D1, NSUN3, USP8, CAV2, ABCC9, MRPS34, RPL31, USP6NL, SEMA3E, LEP, ZC3H14, LATS1, SLC6A9, PKHD1, VRK1, NIPBL, ZP3, DCHS1, ZFP36L1, GGH, CHRNA10, WNT2, RAD51C, TCF3, FLNA, FANCG, NR2C1, TWIST1, CD40LG, CD81, EDEM1, SEMA6D, AURKA, DTNBP1, PLA2G10, MYOCD, TFR2, CCND1, PLAG1, RUVBL1, TP53, CEP57, SYT15, SPTAN1, RNF8, IFT20, ST8SIA4, TSC2, ALG8, BTK, KCNK6, PIK3R3, ALMS1, CYP20A1, UNC119, CHRNE, VCL

Column: 12920_2022_1306_MOESM3_ESM.xlsx-GO_gene_sets_used_in_the_GSEA-Unnamed_374
Caption: Additional file 3. GO and KEGG gene sets used in the GSEA
Genes (150): CBL, CDKN2A, CASP8, WNT3, TCF7L2, RB1CC1, CALR, USP10, KLF4, HUWE1, POLA1, NUMB, ACVR1B, SLC30A9, TUBA1A, MAP1LC3B, ACTG1, ARID1B, SDHA, HDAC3, PSD2, ATG12, HLA-DQB1, STAT1, ALG8, DNAJB13, ACTN2, REV3L, RPGRIP1, NAB2, TRH, RREB1, HERPUD1, TNNI2, SOCS1, ERCC3, TPI1, FKRP, PLOD1, SLC4A4, ACOX1, TRIM46, EED, TTN, MRPS5, SLK, TBX18, ULK1, PARP10, TFRC, TNFSF9, GNB4, NAPA, ACVR2A, CASP10, MRPS14, MOAP1, BCHE, CDK5R2, AP3B1, IL10, MPL, USP2, OSTM1, MEN1, CD47, CAV1, SLC23A1, LAS1L, VPS37A, MYADM, KIF15, CCDC62, GP9, TGFB3, ESPN, TXN, NEK1, NEIL1, SPAG9, DTNBP1, SNX1, SRC, RPS16, ALG12, SOD1, TPM2, DDX3Y, TPT1, KCNN3, EIF2B4, SPIRE2, CEP290, DLG3, MRPS15, SMOC1, LEPR, ATAD3A, ASAH1, IFT54, BPI, PARS2, MKKS, TGFBR3, HIRA, RIPK2, PPOX, STARD8, USH2A, FCHSD1, OFD1, SMAD4, CD40LG, ALMS1, CAV3, GSTO1, PTGS1, TSSK6, NUP85, MTMR2, KRAS, ADIPOQ, OR2G3, CYB5A, STXBP1, PNKP, DDR1, CFLAR, OSGEP, GGPS1, MATR3, VCP, TP53, PABPN1, TEC, TERT, SPTAN1, GAB2, VPS26A, HGS, STX1A, CCRL2, COL1A1, TSPYL1, IFT57, PHLDB2, THBS1, CCNE1, TOX, FBXO31

Column: 12920_2022_1306_MOESM3_ESM.xlsx-GO_gene_sets_used_in_the_GSEA-Unnamed_375
Caption: Additional file 3. GO and KEGG gene sets used in the GSEA
Genes (153): SOCS3, MLH1, RNF40, NLRP1, BRAF, ZC3H12A, ZNF655, LDB1, PCCB, VEGFA, JAK1, UCP2, TGFBR1, CCND3, SLC16A12, RPS27, CXCR4, GOSR2, RNF185, ANKRD27, ACADVL, ATP6V0D1, CKAP5, HIP1R, RTTN, TPR, TBC1D5, KIAA0319, SLC35A2, CACNA2D2, CPEB4, ARID5B, MYO1E, SYT12, CUL3, TCF12, SYAP1, MESP2, NUMB, RYR1, ACTN2, THBS1, FANCD2, GPR63, CPNE1, MAN2B1, PRAM1, F8A1, TUBB8, VCL, CTCF, HSP90B1, GNAS, SYT3, NOG, SCARB1, PPCS, MYADM, BAP1, TMEM185A, PEX1, BANF1, TRIM24, PARN, RUNX1, DPM2, RPL23, MRPS11, MTA1, FANCA, LCOR, DNAJC13, CLCNKB, IQGAP1, CALU, ZNF148, MCM4, TNNI3, KRTAP4-12, TCOF1, PTAFR, MUS81, TSPO, ATP6V0A2, EHMT1, USP8, GANAB, TMBIM1, PNKP, ISG15, NCOR2, NPM1, SHARPIN, RSPO3, RIPK2, TULP3, SYT7, CD151, CACNA1H, DNAJC1, PSMD6, TSC1, CCNF, COLQ, FANCG, TGM2, TFRC, RAB33B, TYMS, ATG5, CASP9, TRADD, EFHC2, CAV1, MRPL41, PLCB3, FANCB, SERAC1, STIM1, DYNLL1, TFDP1, TRPS1, FGF19, ERCC4, RBBP8, SRP14, ASXL1, ACTL6B, SNX2, PTGS2, SEH1L, B3GAT3, RPS17, HIRA, GHSR, PJA2, NKAP, STXBP3, STXBP1, IRS2, SPTB, PRKACA, CD1A, OBSCN, CTBP1, SLC5A6, ELOVL6, PGM3, PTEN, WNT6, NEK1, CCNT2, C9orf72

Column: 12920_2022_1306_MOESM3_ESM.xlsx-GO_gene_sets_used_in_the_GSEA-Unnamed_376
Caption: Additional file 3. GO and KEGG gene sets used in the GSEA
Genes (152): COL4A1, STK24, STK36, KIF22, SOS1, MMP21, MYD88, NEK11, TBX18, CAMP, MFHAS1, FADD, CEP63, RRM2B, KLF4, TNNI3, BZW1, PNKP, FGF19, PLA2G12A, NEUROD2, MRPL40, TYROBP, CLDN1, IFNGR1, PARK7, SLC9A7, CBL, TSPO, SPTBN4, KL, NIPA1, SPTBN1, TWIST1, USP13, MED28, MAPRE2, PHOX2B, PMS1, F13A1, CTBP1, VAMP8, MAPK8IP1, PHYH, CALM3, KRTAP1-5, SIM1, CFLAR, CCNG1, HYLS1, ERCC1, SMARCA4, MAFB, SKI, ALPK1, VDAC1, RDH14, ALG12, TGIF1, RNASE1, SLC25A27, TGFB1, RPL18, RIPK1, CCDC62, TIA1, LIN7B, FBXL15, LRIG2, IRS2, TRAF3, MAP3K14, MRPS9, LYZ, VPS33A, CACNA1I, KIF5A, RPS7, PKHD1, LATS1, ARHGEF2, VAMP2, SYT3, OR5V1, ZMPSTE24, CD40LG, TSC2, SMC3, STK10, DAZAP2, ACBD5, MCM3AP, C3AR1, EIF2S3, KEAP1, ADAM18, LIN7A, SEMA3B, TMEM67, C3, GATAD2B, DES, AASS, BAZ1B, MLX, OXSR1, TRAF7, CUL7, TFDP2, SLC12A6, PSRC1, FLII, CD3E, IFT140, WNT7A, CD1C, SERPINA1, SRY, COL1A1, GNA14, SPTLC2, KLHL25, BRSK2, STK4, SYK, RPL35, NUP214, PICALM, RPS18, TCF4, NHERF4, GCM1, DDX11, GPRASP3, KIF15, RAB11B, IKBKE, TAS2R38, POLA1, COLEC11, HDAC3, PPP1R9B, BRS3, PIGY, ACTG1, TNFSF12, CAPG, TNNT2, STXBP2, LEPR, ULK1, SNRPB

Column: 12920_2022_1306_MOESM3_ESM.xlsx-GO_gene_sets_used_in_the_GSEA-Unnamed_377
Caption: Additional file 3. GO and KEGG gene sets used in the GSEA
Genes (149): VAMP4, FIBP, CHSY1, MINPP1, UNC13A, CD1D, GPC4, OR2B2, CAMK2B, ADIPOQ, UBE2A, MALT1, TALDO1, TSPAN7, TPM1, RPL31, CD59, NDUFA10, GLT8D1, KLF10, TDG, MRPS25, GDF15, FGFRL1, MIPEP, KCNN4, NLGN2, VDR, DKK1, IFT20, GNAO1, PACS2, TRAPPC4, SKIC8, CANX, TAC3, TIAM1, HGS, TPT1, SCN9A, PRSS12, CYP4F11, STXBP1, ADAM17, ARFGEF2, UBAP1, PLP1, CPEB4, RTN2, LRRFIP2, MAPK8IP3, ZBTB16, USF1, MBD2, RREB1, NUDT18, NUP133, TUBB3, USP15, HYAL2, COG2, PSMD6, NTRK1, USP2, FXR1, SGPL1, NOL3, TNFSF4, XPA, FAT4, ACP5, DOC2B, CDK5R1, CD14, CCNT1, ANTXR2, KCNN3, TNFRSF18, OGT, OFD1, TNFRSF13B, TGFB1, STK11, SLC24A1, FADD, BMPR1A, FTO, PIK3CA, TMOD1, PHC3, MYH3, PIK3R3, CDK5RAP3, SPTBN2, TXNRD1, LTBP4, NHERF1, RNASE2, LMLN, SPAST, CAPN2, GFPT1, CAPN1, WNT7B, CCNG2, PPP1R9B, TWIST1, BRSK1, SLK, TGIF1, IL2RB, GIT2, C1QBP, KRTAP9-2, EXO1, CACNA1H, CDC73, BMP2, IL1RAPL1, STXBP3, RPS19, TTC8, CCNB2, NUF2, SKI, ADAM15, MRPS6, SEC63, CBLB, CDC42, SIL1, RDH12, ALDH1A2, FKRP, STK24, TRPC1, ZDHHC9, MEN1, SNRPN, ITGB1BP1, COPS3, GAD1, HLA-DRB1, MRPL38, CD63, KIAA0753, TCF7L2, DDI2, RASAL1
